Paper: PMC13635180
Source: Rummagene, which extracts columns of genes from supplementary tables. Genes are given as human symbols even where the study used another organism, and not in the table's order.

Column: 41419_2026_9012_MOESM1_ESM.docx-0-Primer
Genes (7): MND1 SOX2 ABCC1 MYC KLF4 RCOR2 EPCAM
